Source: Rummagene, which extracts columns of genes from supplementary tables. Genes are given as human symbols even where the study used another organism, and not in the table's order.

Genes (10): ATF4, BAK1, BAX, DDIT3, EIF2AK3, ERN1, HSPA5, MFN1, XBP1, ZNF185
Column: 41420_2025_2719_MOESM1_ESM.docx-0-Gene_name

Genes (1555): AASDH, ABCA1, ABCA5, ABHD18, ACADM, ACAP2, ACBD3, ACOX2, ACP7, ACVR2A, ADAM10, ADAM21, ADAMTS17, ADAMTS3, ADAT2, ADD3, ADORA2B, AFF4, AFTPH, AGAP2, AGAP9, AGGF1, AGL, AGO4, AGPS, AGTPBP1, AGTRAP, AHCTF1, AHI1, AIF1L, AIMP1, AK5, AKAP11, AKAP5, AKAP9, ALCAM, ALDH1L2, ALG10B, ALKBH8, ALMS1, ALX4, AMD1, ANAPC4, ANKDD1B, ANKHD1, ANKIB1, ANKMY2, ANKRD1, ANKRD12, ANKRD26, ANKRD28, ANKRD30B, ANKRD36, ANKRD36C, ANKRD61, ANLN, ANP32E, AP4E1, AP5M1, APAF1, APC, APLN, APPBP2, ARAP1, ARAP2, AREG, ARFGEF1, ARFIP1, ARHGAP12, ARHGAP18, ARHGAP20, ARHGAP22, ARHGAP5, ARHGDIB, ARID2, ARID4A, ARID4B, ARID5B, ARL13B, ARL14EP, ARL15, ARL17A, ARL5B, ARMC5, ARMCX5, ARRDC3, ASB1, ASCC3, ASNS, ASNSD1, ATAD2, ATAD2B, ATAD5, ATF2, ATG2B, ATG4C, ATL1, ATM, ATOH8, ATP11B, ATP11C, ATP13A3, ATP6V1C1, ATP7A, ATR, ATRX, ATXN3, AXIN2, B4GALNT2, BARD1, BATF3, BAZ1A, BAZ2B, BBS10, BBS12, BBX, BCAT1, BCL2L1, BCLAF1, BCLAF3, BEND4, BIRC2, BIRC3, BIRC6, BIVM, BLM, BLOC1S6, BLTP1, BLTP3B, BLZF1, BMF, BMPR1A, BORA, BPTF, BRCA1, BRCA2, BRD10, BRIP1, BRWD3, BTAF1, BTBD8, C21orf91, C2CD5, C4BPB, C4orf33, C7orf25, C9orf72, CACNA2D1, CACNB2, CACNB4, CAMK1G, CAMSAP2, CAND1, CAPG, CAPN7, CAPRIN2, CARF, CARNMT1, CARNS1, CASD1, CASP1, CATSPER2, CBLB, CCDC138, CCDC14, CCDC150, CCDC18, CCDC186, CCDC39, CCDC66, CCDC68, CCDC77, CCDC82, CCDC85A, CCDC88A, CCNE2, CCNJ, CCNL1, CCNT1, CCNT2, CCP110, CCPG1, CCRL2, CCT6B, CCT8, CD109, CD160, CD22, CD226, CD2AP, CDA, CDC14A, CDC20, CDC40, CDC42BPA, CDC5L, CDC7, CDK6, CDKN1A, CDS1, CEBPZ, CENPC, CENPE, CEP120, CEP126, CEP135, CEP152, CEP162, CEP192, CEP290, CEP295, CEP350, CEP43, CEP55, CEP57, CEP83, CEP97, CERT1, CFAP44, CFH, CFI, CHD1, CHD2, CHD9, CHIC1, CHM, CHML, CHUK, CHURC1, CIART, CIP2A, CKB, CKMT2, CLASP2, CLEC2D, CLHC1, CLK1, CLK4, CLMB, CLOCK, CMTR2, CNOT6L, CNTN5, CNTRL, COG3, COG6, COL13A1, COL17A1, COL3A1, COPS2, COPS5, CORIN, CORO1A, CORO2B, COX20, CPD, CPLANE1, CPNE5, CREBRF, CREBZF, CROT, CRYBG3, CRYGS, CRYZ, CRYZL1, CSDC2, CSDE1, CSE1L, CSF1R, CSPP1, CSRNP1, CSRP1, CTDSPL2, CTNNBIP1, CUL5, CWC22, CWF19L2, CXADR, CXCL1, CYP19A1, CYP26B1, CYP3A5, DAAM1, DACT1, DBT, DCAF12L2, DCAF13, DCAF17, DCLRE1A, DCP2, DCTN6, DCUN1D4, DDX1, DDX18, DDX47, DDX50, DDX53, DDX60, DDX60L, DEK, DENND1B, DENND2A, DENND2C, DENND4A, DENND4C, DEPDC7, DET1, DGAT2, DGKE, DGKH, DGKI, DHX29, DICER1, DIO2, DIS3, DIXDC1, DLD, DLGAP1, DLGAP5, DMBT1, DMD, DMRTA1, DMTF1, DMXL1, DMXL2, DNA2, DNAJB14, DNAJC10, DNAJC13, DNAJC15, DNAJC2, DNAJC27, DNER, DNTTIP2, DOCK11, DOCK4, DOCK5, DOP1A, DPP4, DPP8, DUSP5, DUSP6, DYNC2H1, DYNLT2, DYNLT3, DZIP3, EBLN2, ECT2, EDEM3, EDIL3, EDRF1, EEA1, EEIG2, EFCAB7, EFHD2, EFR3A, EGF, EGR1, EIF2A, EIF4A2, ELK4, ELMOD2, EMB, EMC2, EMILIN2, EML4, EML5, EML6, ENAH, ENPP4, ENTPD1, EPHB1, EPM2AIP1, EPSTI1, ERAP2, ERBIN, ERCC1, ERCC6L2, ERGIC2, ERI2, ERO1B, ESCO1, ESCO2, ESF1, ETAA1, ETV4, EXOC5, EXOSC9, EYA4, F12, FABP3, FAM110A, FAM111A, FAM111B, FAM133B, FAM135A, FAM13B, FAM13C, FAM161A, FAM167B, FAM169A, FAM171B, FAM222A, FAM227A, FAM76B, FAM8A1, FAM91A1, FANCM, FAR1, FAR2, FASTKD1, FAT4, FBXL3, FBXL4, FBXO3, FCRLB, FEM1B, FER, FERMT2, FERRY3, FGD4, FGD6, FGF1, FGF2, FHIP2A, FIGN, FIGNL1, FILIP1L, FKBP14, FKTN, FLRT3, FMR1, FNBP1L, FNDC3A, FNDC4, FNIP1, FNIP2, FOSL1, FOXC2, FOXD1, FOXL1, FOXN2, FOXS1, FPGT, FPR3, FRK, FRS2, FSD1, FSD1L, FXR1, FZD4, FZD6, FZD8, G0S2, G2E3, GABBR2, GABPA, GALNT1, GAS1, GASK1B, GBP4, GCC2, GCKR, GDNF, GEN1, GFPT2, GK5, GLDC, GLMN, GLS, GNAT2, GNB1L, GNG11, GNL2, GNL3, GNRH1, GOLGA4, GOLGA5, GOLGA8A, GOLGA8B, GOLGB1, GOPC, GORAB, GPAM, GPAT3, GPATCH11, GPATCH2, GPBP1, GPD2, GPR135, GPR3, GPR4, GPX8, GRID2, GRIK2, GRIN3A, GTF2B, GTF3C3, GUCY1A2, GVQW3, HACE1, HAND2, HAS2, HAUS6, HBEGF, HBS1L, HCFC2, HDX, HEATR5A, HECTD1, HECTD2, HELLS, HIPK3, HLTF, HMCN1, HMGA1, HMGCR, HMGCS1, HMMR, HNMT, HOMER1, HOOK3, HOXA13, HS3ST5, HSD3B2, HSDL2, HSPA13, HSPA4L, HSPA6, HSPB3, HVCN1, HYAL3, HYCC1, HYCC2, ICAM2, ICE1, ICE2, ID4, IER2, IFI44, IFIT5, IFT74, IFT80, IFT88, IGFBP1, IGFL1, IGFN1, IGIP, IKZF2, IL24, IL7R, ING3, INHBA, INSC, INTS13, INTS2, INTS6, INTS6L, INTU, IPMK, IREB2, ITGA1, ITGA4, ITGAV, ITGAX, ITGB8, ITPRIP, ITSN2, JAG1, JAK2, JKAMP, JMJD1C, JMY, JRKL, KANSL1L, KANTR, KBTBD6, KCNA7, KCNU1, KCTD16, KCTD3, KDM3A, KDM7A, KIAA0232, KIAA1755, KIF14, KIF16B, KIF18A, KIF20B, KIF21A, KIF21B, KIF3A, KIF5B, KIT, KITLG, KIZ, KLHL11, KLHL2, KLHL24, KLHL28, KLHL31, KLHL4, KLHL9, KMT2C, KMT2E, KNL1, KNTC1, KPNA5, KRIT1, KTN1, LACC1, LARP7, LCA5, LCA5L, LDLR, LEPR, LHFPL5, LHX4, LIG4, LIN7C, LIN9, LINS1, LMAN1, LMBRD2, LONRF2, LRP2BP, LRRC17, LRRC2, LRRC20, LRRC32, LRRC40, LRRC49, LRRC58, LRRC69, LRRC7, LRRC75A, LRRCC1, LRRK2, LSMEM1, LTN1, LTV1, LUC7L3, LXN, LY96, LYSMD3, LYST, MAF, MAFF, MAK, MAK16, MALT1, MAML3, MAN1A2, MANEA, MAP2K6, MAP3K1, MAP3K2, MAP3K7, MAP4K3, MAP4K5, MAP9, MAPDA, MAPK6, MARCHF7, MATCAP2, MATR3, MBNL1, MBNL2, MBNL3, MBTD1, MCEE, MCOLN3, MCTP1, MDGA1, MEAK7, MED13, MEGF6, METAP2, METTL14, METTL15, METTL18, METTL27, METTL4, MFAP3, MFAP3L, MFN1, MFSD2B, MFSD8, MGA, MGAT4A, MGP, MIB1, MIER1, MIER3, MIGA1, MINDY2, MIPOL1, MIS18BP1, MKLN1, MLH3, MMAA, MMP21, MMS22L, MNS1, MOB1B, MOB4, MON2, MORC3, MOSPD2, MPHOSPH10, MPHOSPH9, MPP4, MPP7, MRE11, MRPL14, MRPL52, MSANTD4, MSH2, MT2A, MTERF1, MTERF2, MTF2, MTIF2, MTMR7, MTNAP1, MTX3, MYB, MYBL1, MYBPH, MYCBP2, MYLIP, MYNN, MYO18A, MYO9A, MYSM1, N4BP2, N4BP2L2, NAA25, NARS1, NAT1, NBEAL1, NBN, NCAM2, NCAPG, NCKAP1, NCOA2, NCOA7, NDC80, NDRG1, NEBL, NECTIN1, NEDD1, NEDD4, NEK10, NEK7, NEMF, NF1, NFAT5, NFXL1, NHERF2, NHLRC2, NIN, NIPBL, NIPSNAP2, NKTR, NLRP3, NMD3, NOC3L, NOL11, NOL8, NOP58, NOTCH2NLC, NOTUM, NPAT, NPHP3, NPIPB15, NPIPB4, NPR3, NR2C1, NR3C1, NRG2, NRIP1, NRXN2, NSRP1, NSUN3, NSUN6, NTHL1, NTNG2, NTRK3, NUCB2, NUDCD1, NUDT12, NUP107, NUP35, NUP54, NXT2, OBI1, ODF2L, ODR4, OGT, OMA1, OPA1, OR51B5, ORC3, OSBPL8, OSBPL9, OSGIN1, OSGIN2, OSTM1, OTUD6B, OXR1, P2RY1, P4HA1, PALB2, PALMD, PALS1, PAN3, PANK1, PANK3, PARD6A, PARD6B, PARP14, PBK, PBX1, PCDH18, PCGF5, PCLO, PCM1, PCMTD1, PCOLCE, PDE1A, PDE2A, PDE5A, PDE7A, PDGFD, PDK4, PDS5A, PDS5B, PEX1, PEX5L, PFKFB2, PGAP1, PGBD4, PGGT1B, PGM2L1, PGM3, PGR, PHACTR2, PHC2, PHC3, PHF14, PHF20L1, PHF3, PHF6, PHIP, PHLDA1, PHTF2, PI4K2B, PIBF1, PIEZO2, PIGA, PIGK, PIK3C2A, PIK3C3, PIK3CA, PIK3CD, PIK3R1, PIKFYVE, PITPNC1, PITX2, PJA2, PKD2, PKN2, PLAG1, PLAT, PLAUR, PLCB1, PLCE1, PLEKHA1, PLEKHH2, PLK4, PLPPR4, PLRG1, PLS1, PLS3, PLSCR4, PLTP, PLXDC2, PLXNA4, PLXNC1, PMS1, PNISR, PNN, PNP, PNPLA8, PNPT1, POC5, POLI, POLK, POLQ, POLR1F, POT1, POU2AF3, POU2F1, PPARGC1A, PPIG, PPIP5K2, PPP1CB, PPP1R12A, PPP1R15A, PPP1R9A, PPP2R2C, PPP2R3C, PPP4R2, PPWD1, PRDM6, PRDM8, PRELID1, PREX1, PRKAB2, PRKCI, PRKD3, PRKG2, PRMT9, PROC, PROM1, PROS1, PROSER2, PRP4K, PRPF18, PRPF39, PRPF40A, PRR14L, PRTFDC1, PSD3, PSMA2, PSMC2, PSMC6, PTAR1, PTBP2, PTER, PTGFR, PTGIS, PTPN13, PTPN4, PTX3, PUM2, PUM3, PUS7L, PYROXD1, QSER1, R3HCC1L, RAB11FIP2, RAB17, RAB27B, RAB3GAP2, RAB3IP, RAB7B, RAB8B, RABGGTB, RAD18, RAD50, RAD54B, RADX, RAG1, RALGAPA1, RANBP17, RANBP2, RANBP6, RAP2A, RAPGEF2, RAPGEF3, RAPGEF4, RAPGEF6, RARRES1, RARS1, RASSF2, RASSF8, RASSF9, RAVER2, RB1CC1, RBAK, RBBP8, RBM41, RBM44, RBM45, RBMS3, RC3H1, RC3H2, RCBTB2, RDH5, RECQL, REL, REST, REV1, REV3L, RFX7, RGCC, RGPD8, RGS5, RHOBTB1, RHOBTB3, RHOQ, RHOT1, RHOV, RIC1, RICTOR, RIF1, RIGI, RIMKLB, RIMS2, RIOK2, RLF, RLIM, RMDN2, RND3, RNF128, RNF13, RNF146, RNF150, RNF19A, RNF6, RNPC3, RO60, ROBO4, ROCK1, ROCK2, RPAP3, RPL36A, RPS2, RPS6KA3, RPS6KB1, RPS6KC1, RRM2B, RSF1, RSPH9, RSRP1, RUFY2, RUFY3, RUNX1T1, RWDD2A, RWDD3, RYR3, S100A16, SACM1L, SACS, SAMD12, SAMD5, SAMD9L, SAMTOR, SASS6, SAXO6, SBNO1, SBSPON, SC5D, SCAF11, SCFD1, SCG2, SCHIP1, SCN3A, SCN5A, SCYL2, SDC1, SEC62, SECISBP2L, SELENOI, SEMA3C, SEMA3E, SEMA5A, SEMA6D, SENP6, SENP7, SENP8, SEPSECS, SEPTIN7, SERINC1, SESN1, SESN3, SESTD1, SETDB2, SETX, SF3B1, SFRP4, SGK3, SH2B3, SH3BP5L, SH3YL1, SHLD2, SHOC2, SHPRH, SIKE1, SIM1, SKIC3, SKIL, SLC10A7, SLC12A2, SLC16A7, SLC25A36, SLC26A2, SLC29A1, SLC2A13, SLC30A9, SLC35A3, SLC39A10, SLC44A5, SLC4A7, SLC5A3, SLCO4A1, SLF1, SLF2, SLFN12, SLK, SLX4IP, SMAD6, SMAD9, SMARCA1, SMARCAD1, SMARCE1, SMC2, SMC3, SMC5, SMC6, SMCHD1, SMG1, SMIM11, SMIM29, SMTN, SNCG, SNX13, SNX2, SNX4, SOCS4, SORBS2, SOS1, SOWAHD, SOX4, SOX9, SP3, SP4, SPDL1, SPINT2, SPOPL, SPRED3, SPRY4, SPSB1, SRBD1, SREK1, SRFBP1, SRP72, SRSF11, SSX2IP, ST3GAL1, STAG1, STAG2, STARD8, STK32A, STK38L, STOX1, STRN, STRN3, STX17, STX1A, STXBP3, STXBP4, STXBP5, SUCLA2, SUCO, SUSD4, SUZ12, SYDE2, SYNPO2, SYT14, SYT15, SYTL2, SYTL5, TAB3, TAF2, TAF4B, TAF9B, TAGLN3, TAOK1, TASOR, TASOR2, TAX1BP1, TBC1D12, TBC1D15, TBC1D23, TBC1D32, TBC1D8B, TBCEL, TBK1, TBL1XR1, TBX18, TBX2, TCF12, TCHH, TEAD1, TEFM, TENM1, TENT4B, TENT5A, TET1, TET2, TEX48, TFRC, TGDS, TGFB2, TGM2, THAP12, THAP5, THAP6, THOC1, THOC2, THUMPD1, TIA1, TIE1, TIGAR, TIGD2, TLCD4, TLK1, TLR2, TLR3, TLR4, TM4SF18, TMCC3, TMEM135, TMEM144, TMEM161B, TMEM168, TMEM170B, TMEM171, TMEM191C, TMEM26, TMEM270, TMEM47, TMEM67, TMF1, TMOD1, TMOD2, TMTC3, TMX3, TNFRSF13C, TNFRSF19, TNFSF4, TNKS2, TNPO1, TOGARAM1, TOP2B, TOPBP1, TOPORS, TOR4A, TP53INP1, TPM1, TRAF5, TRAPPC11, TRAPPC13, TRAPPC6B, TRAPPC8, TRHDE, TRIM2, TRIM22, TRIM23, TRIM33, TRIP11, TRMT10A, TRMT10C, TRMT11, TRMT13, TRPC1, TRPM7, TRPS1, TRUB1, TSGA10, TSPAN14, TTBK2, TTC14, TTC21B, TTC3, TTC39B, TTLL7, TTN, TUG1, TULP4, TUT4, TUT7, TWF1, TXNDC16, TYRP1, TYW3, TYW5, U2SURP, UACA, UBA3, UBA6, UBALD2, UBE2W, UBN2, UBR2, UBR3, UBXN2B, UBXN4, UCN2, UFL1, UGGT2, UGP2, UNC5B, UPF2, UPF3B, USF3, USP1, USP15, USP16, USP24, USP25, USP33, USP34, USP37, USP45, USP47, USP49, USP53, USP8, USP9X, USPL1, UTP15, UTP23, VASH2, VCAM1, VGF, VGLL3, VNN2, VPS13A, VPS13C, VPS35, VPS36, VPS50, VPS54, VPS8, VWDE, WASHC4, WBP4, WDFY1, WDHD1, WDR17, WDR19, WDR36, WDR47, WDR5B, WDR75, WNT2B, WNT7B, WRN, WWP1, XK, XKR3, XPO4, XPOT, XRN1, YAE1, YOD1, YTHDC2, ZBED5, ZBED8, ZBED8L, ZBTB1, ZBTB11, ZBTB26, ZBTB33, ZBTB35, ZBTB37, ZBTB41, ZBTB6, ZC2HC1A, ZC3H15, ZC3H6, ZC3H8, ZDHHC17, ZDHHC20, ZFC3H1, ZFP14, ZFP30, ZFP62, ZFP69B, ZFP82, ZFP90, ZFX, ZFYVE16, ZGRF1, ZHX1, ZKSCAN1, ZKSCAN8, ZMAT3, ZMAT5, ZMYM1, ZMYM2, ZMYM4, ZMYM5, ZMYM6, ZNF10, ZNF107, ZNF112, ZNF12, ZNF121, ZNF134, ZNF141, ZNF146, ZNF148, ZNF160, ZNF180, ZNF181, ZNF182, ZNF184, ZNF185, ZNF189, ZNF195, ZNF215, ZNF222, ZNF224, ZNF225, ZNF227, ZNF23, ZNF230, ZNF234, ZNF24, ZNF248, ZNF25, ZNF254, ZNF26, ZNF260, ZNF268, ZNF28, ZNF280D, ZNF283, ZNF286A, ZNF292, ZNF30, ZNF300, ZNF302, ZNF304, ZNF322, ZNF337, ZNF33A, ZNF33B, ZNF350, ZNF354A, ZNF354B, ZNF37A, ZNF382, ZNF383, ZNF397, ZNF41, ZNF417, ZNF419, ZNF423, ZNF431, ZNF432, ZNF44, ZNF440, ZNF441, ZNF443, ZNF449, ZNF45, ZNF451, ZNF461, ZNF468, ZNF480, ZNF483, ZNF484, ZNF485, ZNF507, ZNF510, ZNF514, ZNF518A, ZNF519, ZNF525, ZNF527, ZNF529, ZNF550, ZNF555, ZNF558, ZNF559, ZNF561, ZNF563, ZNF565, ZNF566, ZNF567, ZNF569, ZNF571, ZNF572, ZNF577, ZNF583, ZNF585A, ZNF585B, ZNF594, ZNF596, ZNF600, ZNF605, ZNF607, ZNF608, ZNF613, ZNF614, ZNF615, ZNF616, ZNF627, ZNF638, ZNF641, ZNF644, ZNF652, ZNF654, ZNF658, ZNF670, ZNF674, ZNF675, ZNF678, ZNF680, ZNF681, ZNF682, ZNF700, ZNF714, ZNF721, ZNF736, ZNF737, ZNF75A, ZNF761, ZNF765, ZNF766, ZNF770, ZNF787, ZNF791, ZNF799, ZNF805, ZNF816, ZNF823, ZNF83, ZNF836, ZNF84, ZNF841, ZNF845, ZNF860, ZNF883, ZNF888, ZNF891, ZNF91, ZNF92, ZNG1B, ZNG1C, ZRANB2, ZSCAN12, ZSCAN23, ZSCAN26, ZSCAN29, ZSCAN31, ZUP1, ZWILCH, ZYG11B
Column: 41420_2025_2719_MOESM3_ESM.xlsx-1024_FDR_0_05_log2FC_1-Unnamed_1

Genes (888): AADAC, ABCA1, ABCA10, ABCA12, ABCA8, ABHD1, ABI3BP, ACSM3, ACTN2, ADAM22, ADAM23, ADAM28, ADAMTS17, ADAMTS5, ADAMTS6, ADAP1, ADCY2, ADCY5, ADCYAP1, ADGRG6, ADGRL3, ADSS1, AFF2, AGAP2, AGMAT, AGT, AGTPBP1, AK9, AKAP3, AKR7A3, ALDH1A1, ALDH1L1, ALDH2, ALDH5A1, ALDOA, ALOX5AP, ALPL, ALPP, ANGPT4, ANGPTL4, ANKRD2, ANKRD29, ANKRD34A, ANKRD6, ANO7, ANTKMT, ANXA1, APBB1, APOL3, APOL6, AREG, ARHGAP28, ARHGAP29, ARID3A, ARL9, ARMCX2, ARRDC3, ASTN1, ATF3, ATP5ME, ATP8A1, AXIN2, B3GALT5, B3GNT5, BATF3, BCHE, BCL11A, BEAN1, BEST1, BEX4, BGN, BICDL1, BIRC3, BLOC1S1, BMP4, BST2, BTBD19, C11orf16, C1QTNF1, C1orf198, C2orf78, C2orf92, C3, C4BPB, C5AR1, C6orf163, C7, C8G, CA11, CA8, CACNB4, CADM1, CALML4, CAMK2A, CAPG, CARD9, CARNS1, CCDC110, CCDC180, CCDC3, CCDC39, CCDC88C, CCL20, CCNA1, CD101, CD160, CD163L1, CD24, CD274, CD34, CD74, CDC42BPG, CDH1, CDH10, CDH20, CDH5, CDH6, CDHR2, CDK3, CDKL2, CDYL2, CEACAM1, CEBPB, CEBPD, CELSR1, CEMIP, CEND1, CES3, CFAP210, CFAP54, CFI, CFTR, CGB8, CGN, CGREF1, CH25H, CHAD, CHD1L, CHI3L1, CHRDL1, CHRM3, CHST4, CISH, CKMT2, CLDN1, CLDN14, CLDN2, CLEC3B, CLIP3, CLIP4, CLMB, CLN3, CMKLR1, CNTD1, CNTN5, COCH, COL15A1, COL27A1, COL4A5, COL4A6, COL6A6, CORIN, CPA3, CPA6, CPVL, CPXCR1, CREB3L3, CREBRF, CRLF2, CRLS1, CRYBG1, CRYM, CSAG1, CSAG2, CSAG3, CSF2RB, CSKMT, CSRP3, CTSF, CTSH, CTSS, CTTNBP2, CTU1, CTXN1, CX3CL1, CXCL1, CXCL10, CXCL11, CXCL14, CXCL2, CXCL3, CXCL8, CXCR4, CXXC4, CYP2J2, CYP39A1, CYS1, CYTL1, DAAM2, DACH1, DACT1, DAPK1, DBH, DCAF4L1, DCAF8L2, DCST1, DDX60, DENND6B, DEPTOR, DET1, DHPS, DHRS2, DHRS9, DHX58, DIRAS1, DIRAS3, DLG4, DLX5, DMBT1, DNAAF3, DNAH5, DOCK11, DOCK4, DPF3, DSP, DTNA, DYNAP, DYNLT2B, EBF4, EBI3, EDARADD, EEF1A2, EFNB3, EGLN1, EGR1, ELFN1, EMILIN2, ENDOG, ENKD1, ENPP5, EPGN, EPHA6, EPHX4, EPSTI1, ERAP2, ERBB3, ERFE, ERLN, ESAM, ETNK2, ETV7, EVI2B, EXPH5, F11R, F2RL1, F2RL2, FAAH, FADD, FAM110B, FAM133A, FAM13C, FAM149A, FAM184B, FAM25G, FAM86B2, FAT3, FAXC, FBN2, FBXL14, FBXO16, FER1L6, FGF18, FGF2, FGF22, FHIT, FIBIN, FMO3, FN3K, FNDC10, FOS, FOXA3, FOXD1, FOXF2, FREM2, FRMD3, FRMPD4, FSHR, FTH1, FUOM, FXYD6, FZD3, GABARAP, GABRA3, GABRR2, GADD45A, GAL3ST1, GAL3ST3, GAL3ST4, GALNT12, GALNT13, GALNT4, GAP43, GASK1B, GATA5, GBP4, GBP5, GCH1, GCNT4, GDAP1, GDF15, GET4, GFPT2, GFRA1, GGT1, GGT5, GJA3, GJB2, GJB3, GJB5, GLMP, GNG7, GOLGA7B, GP1BA, GPC4, GPNMB, GPRC5C, GRB7, GREB1, GREM2, GRID2, GRIP1, GSTM1, GSTM2, GSTM3, GUCY1A2, GUCY1B1, GYG2, H1-10, H1-4, H2AC20, H3-5, HAND2, HAS2, HBD, HCAR1, HCFC2, HELZ2, HEPH, HERC5, HERC6, HES4, HES7, HINT3, HNF4G, HOXA7, HOXC13, HOXC8, HOXD10, HPD, HPDL, HPGD, HR, HRH2, HS6ST2, HSD11B1, HSD3B2, HSPB3, HTRA3, HUNK, HYAL4, ICAM1, ICAM5, IDO1, IER5L, IFI44, IFI44L, IFI6, IFIH1, IFIT1, IFIT2, IFIT3, IFNB1, IFNL1, IGFBP2, IGFBP5, IGFBP6, IGFL3, IGFN1, IL1A, IL1R1, IL1RAPL1, IL20RA, IL21R, IL24, IL2RG, IL4I1, IL6, INAFM1, INHBE, INSC, IP6K3, IQCJ-SCHIP1, IQGAP2, IRF1, ISG15, ISG20, ISLR2, ITGA11, ITGA2, ITGB6, JAKMIP2, JAM3, JUNB, JUND, KATNAL2, KCNA7, KCNH1, KCNK2, KCNK6, KCTD16, KCTD19, KCTD4, KCTD8, KDM7A, KIAA0040, KIF17, KIF7, KISS1, KLF11, KLF15, KLF17, KLF2, KLF4, KLHDC7B, KLHL30, KLHL4, KRABD3, KRT10, KRT17, KRTCAP3, KYNU, L3MBTL1, L3MBTL4, LAMA1, LANCL3, LAPTM5, LARGE1, LBH, LDB2, LDB3, LDHB, LHB, LHFPL5, LMOD1, LONRF2, LONRF3, LRFN4, LRFN5, LRP2BP, LRRC3, LRRC4, LRRC40, LRRC61, LRRN1, LRRN4, LURAP1L, LY75, MAD1L1, MAGEA10, MAGEA12, MAGEA2, MAGEA2B, MAGEA6, MAGEB2, MAGEC2, MAGEE1, MAK, MAOB, MAP2K6, MAP6D1, MARCO, MCOLN3, MDGA1, MEF2C, MESP1, MESP2, MFAP3L, MFAP4, MGAT2, MGP, MKX, MMP19, MMP2, MMP21, MOB3B, MOCS1, MPZL2, MPZL3, MRAP2, MRPL41, MS4A4A, MSLN, MST1R, MTCP1, MTMR8, MTTP, MTUS1, MXRA5, MYBPH, MYH10, MYO15B, MYO18A, NACA2, NAP1L3, NCALD, NCF2, NCKAP5L, NCOA7, NDST3, NDUFAF8, NDUFB8, NDUFV2, NEURL3, NFE2, NFE2L3, NICOL1, NINL, NIPSNAP3B, NKX2-3, NLRC4, NNAT, NOTCH2NLC, NOTCH3, NOVA1, NPFFR2, NPPB, NPR1, NPTXR, NR2F6, NR4A3, NRG3, NRN1, NRROS, NRTN, NRXN2, NTM, NTN4, NUDT3, NXF3, NXPH3, OAS1, OAS2, OASL, ODAD4, OLFML3, OR2T33, OTOGL, PABPC3, PALM, PAMR1, PARM1, PARP14, PAX7, PAX9, PBXIP1, PCDH1, PCDH10, PCDH15, PCDH7, PCDH9, PCDHB12, PCDHB14, PCDHB8, PCDHGA10, PCDHGA4, PCDHGA6, PCYT1B, PDE10A, PDE11A, PDE4D, PDF, PDIK1L, PDK4, PDXP, PDZK1IP1, PDZRN3, PHLDB2, PI15, PI16, PI3, PIGZ, PITX2, PKDCC, PLAAT2, PLAAT4, PLAC8, PLCB2, PLCH1, PLCXD3, PLEKHA7, PLEKHH2, PLOD2, PLPP7, PLSCR4, PLXDC2, PMAIP1, PNMA8A, PNPLA8, POU2AF3, POU3F2, PPFIBP2, PPM1N, PPP1R1C, PRDM9, PRLR, PROCA1, PROM1, PRR7, PRRT4, PRSS35, PRXL2A, PSG1, PSG2, PSG5, PSTPIP2, PTGER3, PTGFR, PTGIR, PTPN22, PTX3, PXDNL, QRFPR, QRICH2, RAB11FIP4, RAB17, RAB36, RAB42, RAB5IF, RAB6D, RAD9B, RAET1L, RAG1, RAMP1, RARB, RARRES2, RASA1, RASSF6, RBM14-RBM4, RCAN2, RFTN2, RGPD5, RGPD6, RGS7, RIBC2, RIGI, RIMS1, RIPOR2, RIPPLY3, RNASE1, RNF128, RNF144B, RNF150, RNF175, ROPN1L, RORA, RPL17, RPL26, RPL36AL, RPS6KA2, RRAD, RRAGD, RRAS, RSAD2, RTL5, RTN1, RTP4, RYR2, S100A14, SALL2, SAMD9, SAMD9L, SCAMP5, SCD, SCN3A, SCN4B, SCUBE3, SCX, SDF2L1, SDK2, SELL, SEMA3C, SEMA3E, SEMA6B, SEMA6D, SERHL2, SERPINA5, SESN3, SFN, SFRP1, SFRP4, SGCD, SH2B2, SH3BGR, SH3GL3, SH3KBP1, SHOC1, SIRPB1, SLAMF7, SLC15A3, SLC16A10, SLC16A4, SLC25A21, SLC25A27, SLC26A4, SLC27A2, SLC2A10, SLC2A13, SLC2A5, SLC31A2, SLC35D2, SLC39A1, SLC6A17, SLC7A11, SLC8A1, SLC9A9, SLCO1B3, SLCO2B1, SLFN5, SLPI, SMOC2, SNAP91, SNX22, SNX32, SOCS1, SORBS1, SORCS1, SOX18, SOX6, SP5, SPAAR, SPANXA1, SPANXB1, SPANXD, SPDYE5, SPESP1, SPINT1, SPMIP1, SPN, SPNS3, SPP1, SPTB, SPTBN5, SPX, SRXN1, SSTR1, SSTR2, SSX1, ST3GAL5, ST8SIA2, ST8SIA4, STAR, STK32A, STX11, STX1B, STXBP5L, SYNGR1, SYNPO2L, SYT1, SYT14, SYT15, SYT16, SYTL5, TAF10, TAFA2, TAFA3, TAS2R4, TBX3, TCN2, TEC, TENM1, TESC, TEX15, TEX48, TFAP2B, TFCP2L1, TFPI2, TFRC, TGFBR3L, THBS2, THSD7A, THSD7B, TIE1, TLE2, TLL1, TMC3, TMEM121, TMEM130, TMEM160, TMEM163, TMEM169, TMEM238, TMEM25, TMEM26, TMEM98, TMPRSS15, TMPRSS9, TMSB15B, TMTC2, TNFAIP3, TNFRSF9, TNFSF10, TNFSF4, TPGS1, TPPP3, TRABD2B, TRADD, TRAF1, TRAM1L1, TRANK1, TREX2, TRIM29, TRIM36, TRIML2, TRPM2, TSLP, TSPAN1, TUBA3D, TUBD1, TXK, TXNDC5, TYMP, TYRP1, UCN, UFSP1, UNC13A, UNC5C, USHBP1, USP43, USP6, VAMP5, VCAM1, VGF, VGLL3, VPS37D, VSIG2, VTN, VWA5B2, WAS, WASF3, WIPF3, WNT4, WNT7B, XAF1, ZBTB7C, ZC3HAV1, ZCCHC18, ZFP28, ZNF185, ZNF221, ZNF239, ZNF257, ZNF28, ZNF284, ZNF345, ZNF347, ZNF354A, ZNF385D, ZNF410, ZNF423, ZNF428, ZNF449, ZNF525, ZNF572, ZNF618, ZNF665, ZNF677, ZNF697, ZNF704, ZNF730, ZNF785, ZNF813, ZNF816, ZNF829, ZNF880, ZNF888, ZNRF2, ZP3, ZRANB3
Column: 41420_2025_2719_MOESM3_ESM.xlsx-1512_log2FC_1-Ensembl_ID

Genes (249): ACOX2, ACP7, ACVR2A, ADAMTS3, ADAMTSL4, ALX4, ANKRD1, ANKRD30B, APLN, ARAP2, AREG, ARID4A, ARID4B, ARL5B, ASB1, ATOH8, AXIN2, BATF3, BBS10, BCAT1, BEND4, BRWD3, CAMK1G, CBLB, CCDC77, CCRL2, CDA, CDC7, CEP57, CLK4, CLMB, CMTR2, COG6, COL13A1, COL17A1, CORO2B, CSDC2, CSRNP1, CXADR, CXCL2, CYP26B1, DAAM1, DACT1, DCAF12L2, DDX60, DENND2A, DHRS3, DIO2, DMRTA1, DOP1A, DPP4, DUSP5, DUSP6, EDIL3, EGF, EGR1, ENAH, EPHB1, EPM2AIP1, EPSTI1, ETV4, EXOSC9, FAT4, FERMT2, FGF1, FGF18, FGF2, FILIP1L, FLRT3, FOXC2, FOXD1, FOXL1, FOXS1, FPGT, FRS2, FZD4, FZD6, G0S2, GALNT1, GASK1B, GBP4, GCKR, GDNF, GLRX, GLS, GOPC, GPAT3, HAS2, HBEGF, HCFC2, HELLS, HMCN1, HMGA1, HSPA6, ID2, ID4, IER2, IL7R, INSC, ITGA1, ITGAV, ITGB8, ITPRIP, JAG1, KANSL1L, KCNU1, KIAA1755, KIF21B, KLHL28, KLHL4, LYST, MAFF, MAP2K6, MAP3K1, MAP3K2, MATCAP2, MBNL2, MDGA1, MEGF6, METTL27, MFSD2B, MIER3, MOK, MPP4, MT2A, MTF2, MYBPH, MYLIP, NDRG1, NEBL, NEK10, NLRP3, NPR3, NR3C1, OSBPL9, OSGIN1, P4HA1, PALMD, PBX1, PCDH18, PDE2A, PDE5A, PDGFD, PGAP1, PGM2L1, PHF14, PHLDA1, PIK3CD, PITPNC1, PITX2, PLAT, PLAUR, PLD6, PLXNA4, PNP, PPARGC1A, PPP1R15A, PREX1, PRKD3, PRKG2, PRMT9, PROS1, PROSER2, PTGIS, RARRES1, RASSF9, RBAK, RHOBTB1, RNF128, RNF146, RNF19A, ROBO4, RRM2B, SAXO6, SCN5A, SEMA6D, SEPSECS, SETDB2, SFRP4, SH3BP5L, SIM1, SKIL, SLC26A2, SLC39A10, SLC5A3, SLCO4A1, SMAD6, SMTN, SORBS2, SOX4, SPDL1, SPRED3, SPRY4, ST3GAL1, STK38L, STRN3, SUSD4, SYT15, SYTL5, TAX1BP1, TBX2, TEFM, TFRC, TGFB2, TGFB3, TIGAR, TLCD4, TLR3, TMCC3, TMEM171, TMEM200A, TMF1, TMOD1, TNFRSF19, TP53INP1, TRIM2, TRPS1, TSPAN14, TSPAN8, TTN, UBALD2, UBN2, UBR2, UNC5B, WDR19, WDR47, ZBED8, ZMYM2, ZNF184, ZNF185, ZNF189, ZNF224, ZNF225, ZNF25, ZNF260, ZNF286A, ZNF322, ZNF44, ZNF440, ZNF555, ZNF605, ZNF607, ZNF608, ZNF641, ZNF670, ZNF761, ZNF823, ZNF84, ZNG1B
Column: 41420_2025_2719_MOESM3_ESM.xlsx-1524_FDR_0_05_log2FC_1-Ensembl_ID

Paper: PMC12394633 (part 1 of 2)
